Paper: PMC8875418
Source: Rummagene, which extracts columns of genes from supplementary tables. Genes are given as human symbols even where the study used another organism, and not in the table's order.

Column: pharmaceutics-14-00440.nxml--Unnamed_0
Caption: Th1/Th2 soluble cytokines were measured from E0771 tumors extracted on days 6 and 12. **Table 1**  Paclitaxel (PTX), immunotherapy (IMT), or combination IMT/PTX resulted in differences in E0771 cytokine expression on days six and 12 before significant changes in tumor volume. Cytokine expression from mice given PTX, IMT, and IMT/PTX (n = 3/group) shown as % differences of baseline. Lowest values displayed in red; highest values displayed in green. Abbreviations: Granulocyte-macrophage colony-stimulating factor (GM-CSF), interferon gamma (IFN-γ), interleukin (IL), tumor necrosis factor alpha (TNF-α)GM-CSFIFN-γIL-1βIL-2IL-4IL-5IL-6IL-12p70IL-13IL-18TNF-α
Genes (6): IL13, IL18, IL2, IL4, IL5, IL6
